Gene lists read by software from the paper's tables and supplementary files (Rummagene). Names were converted to human gene symbols, whatever the organism studied; row order is not kept.

Genes (20): RFX5 DACT3 DCC GCSAM ACE2 ARID1A G0S2 RFXANK CPXM2 TMEM210 FCGR2B TAF6L HLA-DRA NTNG1 MAP3K1 CIITA CLDN17 C1QTNF3 RFXAP SPI1
Column: JEM_20212525_TableS1.docx-0-Gene_Symbol
Caption: In line with the results from the Illumina sequencing of the bulk sorted cells (**Table S1**)  includes Top 20 increased sgRNAs from genome-wide CRISPR/Cas9 screening  Click here for additional data file

Paper: PMC9301659
